Source: Rummagene, which extracts columns of genes from supplementary tables. Genes are given as human symbols even where the study used another organism, and not in the table's order.

Genes (5): KRT15, KRT16, KRT4, KRT5, NDP
Column: 42004_2021_476_MOESM6_ESM.xlsx-Sheet3-Unnamed_4
Caption: identified by MS/MS using the Sequest HT database search algorithm (also see Supplementary Data **4**)  Supplementary Data 4

Paper: PMC8238455
